Paper: PMC11407981
Source: Rummagene, which extracts columns of genes from supplementary tables. Genes are given as human symbols even where the study used another organism, and not in the table's order.

Column: mmc1.docx-0-Gene
Genes (7): SCARB1, NR1H4, GAPDH, SREBF2, CYP7A1, ABCG8, ABCG5
